Gene lists read by software from the paper's tables and supplementary files (Rummagene). Names were converted to human gene symbols, whatever the organism studied; row order is not kept.

Genes (59): ABHD12 ABHD15 ACVR2B ALG10B ASL ASPH BLK BLTP3A CD164 CHMP2B CPNE1 CTSB EIF2B2 EIF3C EXOG FDFT1 FKBP5 FNBP4 GGT1 GNA12 HLA-B HLA-C HLA-DQA1 HOXB2 HOXB3 ILRUN ITIH4 KANSL1 L3MBTL3 MICAL1 MLH3 MTMR3 NFYC NSMCE4A PIK3IP1 POLR1H PRIM1 PTGS1 PYGB RAD50 REEP5 RERE RFC4 RMC1 RPL37 SGF29 SHTN1 SKAP1 SMPD2 SPNS1 SRP19 SVIP TRIM66 TSPAN5 TTC33 TUFM TVP23B ULK4 YWHAZ
Column: pone.0098464.s019.xls-cis_ASM_NHGRI_no_200_1200_1Kmod-eQTL_Genes
Caption: cis-regulated ASM loci that are biologically relevant for both disease and gene expression phenotypes (**Table S2**)  NHRI GWAS SNPs in high LD with candidate cis-regulated ASM SNPs. Details are shown for both NHGRI variants in high linkage disequilibrium with cis-regulated ASM variants and for genes regulated by eQTLs that are also cis-regulated ASM variants. Study details for the NHGRI variants and the allelic association counts observed in the microarray assay are also shown.(XLS)  Click here for additional data file

Genes (137): ABHD12 AKR1B1 ANKRD26 ANXA2 APOM ARHGEF28 ATE1 ATP5MK BPTF BTN3A2 CA5B CADM1 CCDC125 CD1E CDS2 CEP250 CHMP2B CLDN23 CNNM1 COL9A2 COX7A2 CPNE1 DDR1 DDX20 DEXI DGKE DHX33 DNASE2 DRG1 EIF2B2 ENPP1 ERG ERV3-1 FDFT1 GFRA2 GGT1 GNA12 GORASP1 H2BC5 HDAC3 HDDC3 HLA-A HLA-C HLA-DQA1 HLA-DRA HLA-DRB1 HLA-DRB3 HLA-DRB4 HLA-DRB5 HLA-G HOXB2 HTATIP2 ILF2 ITIH4 KCTD10 KIT KRABD2 KYAT3 L3MBTL3 LEPR LPL LRRFIP2 MANBA MAPK8IP1 METTL1 MLH3 MPZ MTAP MTMR3 MYBPC3 MYL7 NANP NDFIP2 NOTCH4 NPC1 NUDT16 NUDT5 ORC4 PAN2 PHLPP1 PIGF PIK3IP1 PLCL1 PPM1A PRDX2 PRIM1 PRPSAP2 PRRT2 PYGB RAB18 RAB3B RBM23 RBMS2 RCCD1 RDM1 RERE RRP7A SAP130 SCN9A SEH1L SENP2 SETDB1 SFMBT1 SGF29 SH3GL2 SHMT1 SLC25A16 SLC25A45 SLC2A9 SLC33A1 SLC68A1 SLC9B1 SMPD2 SPI1 SPNS1 SSH2 SULT1A4 TMEM14A TMPRSS4 TOP3B TP53I13 TPST1 TRAF6 TRANK1 TSPAN31 TUFM UNC45A UQCC1 VARS2 VKORC1L1 VPS45 YY1AP1 ZBTB24 ZFP57 ZKSCAN4 ZNF248 ZNF672
Column: pone.0098464.s019.xls-cis_ASM_NHGRI_no_200_1200_1Kmod-Unnamed_5

Genes (131): ACADL ADAMTSL3 ADH1C ADIPOQ AKR1B15 ALG10B ANKRD13B API5 ARPP21 ATOH7 BACH2 BCL11A BMP4 CADM3 CDH13 CENPW CHEK2 CLVS1 CNNM2 CSMD1 CTNNA3 CYP17A1 DAB2IP DLEU7 ENTPD6 ESR1 FAT4 FBN1 FGFR2 FOXO1 FTO GALNT3 GAS2 GGT1 GLYATL3 GNA12 GRM7 ICOSLG IGFBP3 IL2 IL27 IL38 IL7R ILRUN IRX4 JAK2 KCNE2 KCNE4 L3MBTL3 LBH LCE3D LDLR LEPR LIMK2 LPL LPP LYPLAL1 MAN2A2 MANBA MAPK1 MAPT MC4R ME2 MROH8 MTAP MTMR3 MYB MYO1D NFKB1 NFYC NPC1 NSF NT5C2 OR10J1 OR2M7 OR4C45 PALM2AKAP2 PALMD PARD3 PAX1 PAX2 PCLO PCSK1 PLAG1 PLCL1 PRKCQ PRKG2 PRPSAP2 PTPRJ RAD50 RANBP3L REEP5 RERE RHBDD1 RPN2 RTBDN RTF1 S100A5 SACM1L SATB2 SCN10A SCN5A SCN7A SH2B1 SHTN1 SLC35F1 SLCO6A1 SOST SOX6 SPRED2 SPRY2 SPRY4 ST3GAL3 STK33 STXBP6 SUPT3H SVIP TBC1D32 TGFA TMED10 TNFSF4 TOX3 TRHR ULBP1 ULK4 WDR1 WDR72 WNT3 YWHAZ ZFAND6 ZHX2
Column: pone.0098464.s019.xls-cis_ASM_NHGRI_no_200_1200_1Kmod-Unnamed_18

Paper: PMC4049588
